Source: Rummagene, which extracts columns of genes from supplementary tables. Genes are given as human symbols even where the study used another organism, and not in the table's order.

Genes (1742): AASDH, ABCB10, ABCD4, ABHD11, ABHD13, ABHD4, ABRAXAS2, ABTB2, ACAA2, ACAD8, ACAN, ACER2, ACTMAP, ACVR1C, ADAM9, ADAMTS1, ADAMTS15, ADAT3, ADCY8, ADCYAP1, ADGRA2, ADGRG1, ADIPOR2, ADM, ADPGK, ADRA1B, AEBP2, AEN, AFAP1L2, AFF4, AGAP3, AGAP5, AGBL3, AGFG2, AGO2, AGPAT4, AHCYL1, AHR, AJAP1, AK2, AKAP10, AKAP12, AKAP13, AKAP5, AKIRIN1, ALG10B, ALG13, ALG2, ALKAL2, ALKBH4, ALKBH5, ALKBH8, ALOXE3, ALPK3, AMD1, AMER2, AMIGO1, ANAPC4, ANGPT2, ANKRD26, ANKRD34B, ANKRD34C, ANKRD37, ANKRD49, AP3M2, AP4B1, AP4E1, AP5S1, APEX2, APH1B, APLN, APPL2, ARAP2, ARC, AREG, ARF4, ARFGAP2, ARFGEF3, ARG2, ARHGAP10, ARHGEF33, ARHGEF37, ARID5A, ARIH1, ARL14EP, ARL5B, ARL6IP6, ARMCX4, ARRDC3, ARRDC4, ARV1, ASB16, ATF3, ATF4, ATF7IP, ATG101, ATG4C, ATL2, ATL3, ATP11B, ATP1B1, ATP1B3, ATP2B1, ATP6V1C2, ATR, ATRIP, ATXN1L, ATXN7L1, AURKA, AVL9, AVPI1, B3GALNT2, B3GNT2, B4GALT6, BACH2, BAHCC1, BAIAP2, BAMBI, BARHL2, BAZ1A, BBC3, BBS10, BBS12, BBS2, BCAS2, BCDIN3D, BCL2L11, BCL6, BDNF, BDP1, BEST1, BFAR, BHLHE40, BICDL1, BICRAL, BIRC2, BKGD, BLOC1S3, BLOC1S5, BMAL1, BMF, BMP2K, BOLA1, BORCS6, BRINP2, BTAF1, BTBD8, BTG2, BTG3, C10orf88, C11orf71, C11orf96, C17orf100, C17orf107, C17orf113, C17orf58, C19orf44, C1GALT1, C1RL, C1orf35, C1orf56, C1orf74, C22orf42, C2orf68, C2orf69, C2orf81, C3orf52, C4orf33, C6orf120, C8orf58, C9orf40, CA13, CACNB2, CALCOCO2, CALCRL, CALU, CAND2, CARD10, CASP8AP2, CASP9, CAST, CAT, CAVIN1, CAVIN4, CBARP, CBFB, CBR4, CBX7, CBY1, CC2D1B, CCDC121, CCDC137, CCDC138, CCDC174, CCDC177, CCDC186, CCDC28A, CCDC47, CCDC51, CCDC61, CCDC66, CCDC71, CCDC71L, CCDC73, CCDC86, CCDC9, CCN6, CCNA1, CCNC, CCND2, CCNE1, CCNH, CCNL1, CCNT1, CD164, CD2AP, CD55, CDC14B, CDC7, CDK12, CDK6, CDKN1A, CDPF1, CDR2L, CDS1, CDV3, CEBPA, CEMIP, CEMIP2, CENPN, CENPQ, CENPVL3, CEP192, CEP20, CEP295, CEP43, CEP68, CEP83, CEP85, CEP85L, CEPT1, CETN3, CFAP184, CFAP418, CFAP91, CGA, CHAMP1, CHAT, CHCHD4, CHD2, CHKA, CHM, CHML, CHST8, CHTF8, CILK1, CIRSR, CITED2, CKS2, CLBA1, CLDND1, CLN8, CMTM3, CMTR2, CNNM1, CNOT3, CNPY4, CNTRL, COG2, COG8, COL12A1, COL6A3, COMMD8, CPEB1, CPEB3, CPSF2, CPSF3, CPT2, CRABP2, CREB3L2, CREBRF, CREM, CRISPLD1, CRKL, CRY1, CSGALNACT2, CSKMT, CSRNP1, CSRNP3, CSTF1, CSTF2T, CTCF, CTDSP2, CTH, CTNNAL1, CTSO, CTTNBP2, CTU1, CYCS, CYP51A1, CYSTM1, DBF4, DBP, DCAF12L2, DCLK3, DCLRE1A, DCLRE1B, DCLRE1C, DCP1B, DCPS, DCUN1D3, DDX20, DDX27, DDX28, DDX3Y, DDX42, DDX50, DDX59, DENND4A, DET1, DGKK, DHCR7, DHFR2, DHODH, DHTKD1, DHX32, DHX35, DIAPH1, DIO3, DIPK2A, DLK1, DLK2, DLL1, DNAJB9, DNAJC16, DNAJC21, DNAJC27, DNAJC28, DNAJC30, DNAL4, DNMBP, DNMT3B, DNTTIP2, DOK5, DOLK, DOT1L, DRD2, DSEL, DTX2, DUSP10, DUSP14, DUSP3, DUSP4, DUSP5, DUSP6, DYRK3, DZANK1, E2F2, ECHDC3, EDEM2, EDNRA, EFHD2, EFNB2, EGFL8, EGFR, EGLN3, EGR1, EGR2, EGR3, EGR4, EHD4, EIF2AK3, EIF4A3, EIF5, ELAC1, ELF1, ELK4, ELL2, ELOVL5, ELOVL7, ELP1, ELP3, EMD, EMILIN2, ENTPD7, EOLA1, EOLA2, EPHA2, EPOR, ERCC4, ERF, ERI2, ERLIN2, ERO1A, ERRFI1, ESF1, ESYT2, ETAA1, ETF1, ETS2, ETV3, ETV5, ETV6, EVA1C, EXD2, EXO5, EXT1, EXTL1, EYA1, EZR, F11R, F2RL1, FAAP24, FADD, FAM110A, FAM117B, FAM161A, FAM163A, FAM167A, FAM171B, FAM174B, FAM181B, FAM187A, FAM222A, FAM50B, FANCE, FANCM, FASTKD3, FASTKD5, FAT1, FBXO33, FBXO34, FBXO38, FBXW7, FCHO2, FECH, FEM1C, FGD6, FGF5, FGFR1, FGFRL1, FHIP1A, FHIP1B, FIZ1, FKBP14, FKTN, FLNA, FLVCR1, FMN1, FNDC3A, FNDC9, FOS, FOSB, FOSL1, FOXD4L4, FOXO1, FRAT1, FRAT2, FREM1, FRMD8, FSAF1, FTCD, FUBP1, FUT1, FUT2, FZD5, G3BP2, GAB1, GABARAPL1, GABPB1, GABRQ, GAD1, GAD2, GADD45A, GADD45B, GADD45G, GALNT12, GAREM1, GAS2L1, GAS2L3, GCC1, GCH1, GCLM, GCSAM, GDAP2, GEM, GEMIN5, GEN1, GFPT2, GGCX, GID4, GIN1, GIPR, GJC2, GJD2, GLA, GLE1, GLS, GLT8D1, GLUL, GMEB2, GNB5, GNG5, GNL1, GNL2, GNL3, GNRH1, GOLGA5, GOLPH3L, GORAB, GORASP1, GPAM, GPANK1, GPAT3, GPATCH1, GPC6, GPM6B, GPR137B, GPR139, GPR180, GPR3, GPR45, GPR50, GPR6, GPR63, GPR68, GPR75, GPR83, GPRC5A, GPRC5B, GPSM2, GSKIP, GSTCD, GTF2A1, GTF2E1, GTF2H2, GTF2H3, GTF3C3, GTPBP10, GVQW3, H2AX, H2BC26, H6PD, HACD4, HAP1, HAPSTR1, HARBI1, HAS1, HAUS8, HBEGF, HBP1, HCRTR2, HDAC5, HEATR6, HECA, HELZ2, HERPUD2, HEXIM2, HFM1, HHIP, HIBADH, HIC1, HIF1A, HIVEP2, HLA-E, HMCES, HMGA1, HMGCR, HMGCS1, HMGN4, HMGXB4, HOMER1, HOMEZ, HOOK1, HOXD1, HPS6, HRH2, HRH3, HS3ST2, HS3ST3A1, HSD17B1, HSD3B7, HSPA1L, HSPB3, HSPBAP1, HTR5A, HYAL1, HYAL2, HYCC1, HYLS1, IBTK, ICE2, ID3, IDI1, IER2, IER5, IFRD1, IFT38, IFT70A, IGDCC3, IGSF9B, IKZF2, IL10RA, IL4R, ILRUN, IMPACT, INAFM2, ING2, INHBA, INIP, INKA1, INPP1, INSIG1, INSIG2, INSM2, INSR, INTS14, INTS2, INTS5, INTS9, IPMK, IQSEC3, IRF1, IRF2, IRF2BP1, IRF2BP2, IRS1, IRS2, IRX4, ISCA1, ISG20L2, ITFG2, ITGA6, ITGAV, ITGB8, ITPRID2, ITPRIP, JADE2, JAG1, JAGN1, JAKMIP2, JARID2, JMJD1C, JMJD6, JOSD1, JPH1, JRK, JRKL, JUN, JUNB, JUND, KANK1, KANK3, KAT14, KAT2B, KAT6B, KBTBD2, KBTBD4, KBTBD7, KCNA1, KCNA4, KCNA5, KCNG1, KCNG2, KCNJ2, KCNK1, KCNK2, KCNK9, KCNMA1, KCNV1, KCTD1, KCTD11, KCTD18, KCTD20, KCTD21, KCTD9, KDM2A, KDM4D, KDM7A, KDM8, KIAA0825, KICS2, KIF18A, KIF20B, KIFC1, KLF11, KLF4, KLF5, KLF6, KLHDC1, KLHL21, KLHL9, KLLN, KMT5C, KPNA2, KRABD2, KRABD4, KRCC1, KRI1, L2HGDH, L3HYPDH, LAMA4, LARP1B, LARP7, LATS2, LBH, LBHD1, LCMT2, LDAH, LDLR, LENG8, LGI1, LHX9, LIAS, LIAT1, LIMA1, LIN7A, LIPA, LIPE, LIPG, LIPT2, LIX1L, LMLN, LMNA, LMNB1, LNX1, LPIN1, LRIG1, LRRC37A, LRRC4, LRRC55, LRRC8A, LRRC8B, LRRC8C, LRRC8D, LRRCC1, LYSMD1, MAFB, MAFF, MAFG, MAGEF1, MAGEL2, MAGT1, MALT1, MAN1A1, MANEA, MAP10, MAP2K1, MAP3K13, MAP3K2, MAP3K21, MAP3K8, MAP3K9, MAPK8, MAPKAPK2, MAPRE1, MARCHF5, MAT2B, MBLAC2, MBNL2, MBTD1, MCHR1, MCL1, MDFIC, MDN1, MED11, MED18, MEF2D, MEIS1, MEN1, MEPCE, METRNL, METTL13, METTL18, METTL23, MFHAS1, MFSD2A, MGAT1, MGAT2, MICU3, MID1, MIDEAS, MIDN, MINPP1, MIS12, MIS18A, MIS18BP1, MISO1, MIX23, MKLN1, MKNK2, MLF1, MLH3, MLLT10, MLYCD, MMACHC, MMP1, MMP10, MN1, MNAT1, MOB1B, MOB3A, MOCS1, MOCS3, MORC2, MPHOSPH6, MPHOSPH9, MPZL3, MRM1, MRPL10, MRPL45, MRPS18B, MRRF, MSANTD1, MSMO1, MSRB1, MTERF1, MTFMT, MTG2, MTHFSD, MTNAP1, MTRES1, MTRF1, MTRFR, MUL1, MXRA5, MYADM, MYB, MYCL, MYO10, MYO15A, NAA50, NAA80, NAB1, NAB2, NABP1, NADK2, NAF1, NAGPA, NAIF1, NAMPT, NAT16, NBEAL1, NCALD, NCAPD2, NCAPD3, NCR3LG1, NDEL1, NECAP2, NECTIN1, NECTIN2, NEDD9, NEK1, NEMP1, NEU1, NEUROD1, NFATC1, NFATC2, NFATC3, NFE2L3, NFIA, NFIL3, NFKBIZ, NFX1, NHS, NHSL1, NIPAL1, NLN, NOCT, NOL8, NOLC1, NPAS4, NPC1, NPIPB13, NPIPB3, NPIPB8, NPPC, NPTX1, NPTX2, NPY1R, NR0B1, NR3C1, NR4A1, NR4A2, NR4A3, NR6A1, NRARP, NRIP1, NRIP2, NRIP3, NSDHL, NUDT11, NUDT12, NUDT18, NUDT22, NUFIP2, NUP37, NUP58, NUP98, NUTM2E, NVL, NWD2, NXF1, OPA3, OPRL1, OR4D1, ORC5, OSBPL7, OSGEPL1, OTUD3, OTUD4, OXCT2, OXLD1, OXSM, PABIR1, PABPC4, PABPC5, PACC1, PADI1, PAFAH2, PAK1, PAK5, PALB2, PAM, PAN3, PAQR8, PAQR9, PARN, PARP11, PARP16, PARS2, PATZ1, PAWR, PAX1, PCDHA1, PCGF5, PCK2, PCNX4, PCSK1, PDCD4, PDE10A, PDE4A, PDE4D, PDE4DIP, PDE7A, PDE7B, PDGFB, PDLIM3, PDP1, PDZD8, PDZRN3, PEDS1, PELO, PER1, PER2, PEX2, PGAP1, PGBD2, PGBD4, PGLYRP1, PGM2, PHETA1, PHF12, PHF13, PHLDA1, PHLPP1, PHYKPL, PIERCE2, PIGB, PIGM, PIGW, PIK3C2A, PIK3IP1, PIK3R1, PIM1, PIM2, PIM3, PKP2, PLA2G7, PLAUR, PLEKHG1, PLEKHH1, PLEKHH3, PLGRKT, PLK2, PLK3, PLK4, PLOD2, PLPP6, PM20D2, PMEPA1, PNP, PNPLA5, PNPLA8, PNRC2, POC1B, POC1B-GALNT4, POC5, POFUT1, POFUT2, POFUT4, POLI, POLK, POLR1F, POLR1G, POLR3B, POP1, POP4, POPDC3, POU3F1, PPARD, PPP1R10, PPP1R15A, PPP1R15B, PPP1R8, PPP2R1B, PPP2R5A, PPP4R3A, PPT2, PPTC7, PRAG1, PRDM11, PRDM8, PRIM1, PRKCI, PRKD1, PRLR, PRMT3, PRMT6, PRMT9, PROKR2, PROX1, PRPF38B, PRPSAP2, PRR12, PRR14L, PRR18, PRR3, PSME4, PTCD2, PTCH2, PTDSS1, PTGER3, PTGER4, PTGFR, PTGIS, PTGS2, PTP4A1, PTPRH, PTPRR, PTPRZ1, PTTG1, PTTG1IP, PUS10, PWWP2B, PXDC1, PXMP4, PXN, PXYLP1, QSOX1, R3HCC1L, RAB11FIP5, RAB21, RAB31, RAB6D, RABGEF1, RAD17, RAD52, RADX, RAE1, RALGAPA1, RANBP2, RAPGEF5, RARA, RARG, RASD1, RASGRF1, RASL11B, RASSF1, RASSF5, RASSF8, RBBP6, RBL1, RBM11, RBM12, RBM15, RBMS2, RBPMS, RCL1, RCOR1, RCOR2, RCOR3, RDH10, RDH14, RDM1, RECK, RECQL, RECQL5, REL, RELB, RELL1, RELT, REM2, RETREG3, RFT1, RFWD3, RGCC, RGPD1, RGPD2, RGPD5, RGPD6, RGS2, RGS4, RGS7BP, RHD, RHOQ, RIMBP3, RIMOC1, RIN2, RIOK2, RIOX1, RIOX2, RIPK2, RIPK4, RIPPLY3, RLF, RMI1, RMND1, RNF122, RNF128, RNF146, RNF168, RNF214, RNF217, RNF34, RNFT1, RNGTT, RNPEPL1, RORA, RORB, RP2, RPA2, RPP25, RPP25L, RPRD1A, RPS6KA6, RPS9, RPUSD2, RRAD, RRAGD, RRS1, RSKR, RSRP1, RTKN, RTL1, RTL6, RTN4RL1, RTP1, RUBCNL, RUFY1, RUNX1, RWDD2A, RWDD3, RXYLT1, RYBP, S100PBP, SACK1G, SALL1, SALL2, SAMD4B, SAMD5, SASS6, SAXO6, SC5D, SCD, SCG2, SCLT1, SCML1, SCN1B, SCYL3, SDCBP, SEC24D, SELENOK, SEMA6A, SENP7, SENP8, SEPHS2, SEPSECS, SERINC2, SERP1, SERPINB8, SERPINB9, SERTAD1, SERTAD2, SERTAD3, SERTAD4, SETBP1, SETDB1, SETDB2, SF1, SFMBT2, SFRP5, SGF29, SGIP1, SGK1, SGMS2, SH2D3C, SH2D5, SH3BP4, SH3RF3, SHC3, SHC4, SHLD1, SHMT1, SHPRH, SHROOM3, SIAH2, SIK1, SIK2, SIK3, SIPA1L2, SIRAL1, SIRT5, SIX3, SKI, SKIL, SLC10A3, SLC16A1, SLC16A6, SLC19A2, SLC1A3, SLC22A4, SLC24A1, SLC25A20, SLC25A25, SLC25A3, SLC25A36, SLC25A37, SLC25A44, SLC25A51, SLC26A2, SLC27A3, SLC29A3, SLC2A14, SLC2A3, SLC30A6, SLC31A1, SLC35B3, SLC35F3, SLC38A12, SLC38A2, SLC38A9, SLC39A14, SLC41A1, SLC44A4, SLC45A4, SLC46A3, SLC50A1, SLC5A2, SLC5A7, SLC66A1, SLC6A17, SLC6A6, SLC6A8, SLC71A1, SLC7A1, SLC7A5, SLC7A8, SLC9A2, SLCO4C1, SLCO5A1, SLFN5, SLITRK1, SLITRK2, SLX4, SLX4IP, SMARCAL1, SMC5, SMC6, SMG8, SMIM20, SMUG1, SMYD4, SNAP23, SNAP25, SNX25, SNX33, SOCS4, SOX4, SPAG4, SPATA2L, SPATA7, SPDYE6, SPEF2, SPHK1, SPRED1, SPRED2, SPRED3, SPRY2, SPRY3, SPRY4, SPSB1, SPTSSA, SQLE, SQSTM1, SRBD1, SRRM4, SRRT, SRSF5, SSR3, SSTR2, SSX2IP, ST6GAL1, ST7, ST8SIA1, STARD13, STARD4, STAT3, STC1, STK17B, STK35, STK40, STOM, STXBP3, STYX, SUMF1, SUOX, SUPT20H, SUSD6, SV2C, SVIP, SYAP1, SYNE2, SYNE3, SYNGR2, SYNJ2, SYT4, SZRD1, TAC1, TACO1, TACR3, TAF12, TAF4B, TAF8, TAFA1, TASOR, TAX1BP3, TBC1D3I, TBL2, TBP, TCAIM, TCEAL9, TCEANC2, TCP11L2, TEAD1, TEC, TENT2, TENT4A, TENT5A, TEPSIN, TES, TET1, TET3, TFAP4, TFB1M, TFB2M, TFPI2, TGDS, TGFBR2, TGIF2, THAP10, THAP2, THAP5, THAP7, THBS2, THNSL1, THUMPD3, TIGD1, TIGD2, TIGD3, TIGD6, TINCR, TIPARP, TJAP1, TLE3, TMEM101, TMEM108, TMEM120B, TMEM121, TMEM128, TMEM168, TMEM169, TMEM17, TMEM170B, TMEM177, TMEM182, TMEM185B, TMEM186, TMEM191C, TMEM192, TMEM198, TMEM200A, TMEM200C, TMEM260, TMEM69, TMEM74, TMEM86A, TMUB1, TNC, TNFAIP2, TNFRSF12A, TNFRSF9, TOB2, TOE1, TOGARAM1, TOP3B, TOPORS, TOR1AIP1, TOR3A, TOX3, TP53, TP53I13, TP53INP2, TPST1, TRAF4, TRAFD1, TRAK1, TRAM1L1, TRAPPC13, TRERF1, TRIB1, TRIB2, TRIM13, TRIM26, TRIM27, TRIM32, TRIM39, TRIM45, TRIM47, TRIM65, TRIM68, TRIM71, TRIP11, TRMT13, TRMT1L, TRMT5, TRPC4, TRUB1, TSC22D2, TSLIG2, TSNARE1, TSPYL2, TST, TSTD2, TTBK1, TTC12, TTC19, TTC31, TTC34, TTC39C, TTC4, TTC8, TTF1, TTI1, TTLL5, TUBB6, TUBE1, TULP3, TUNAR, TUT1, TWNK, TXNIP, TXNRD3, TYRO3, TYSND1, TYW3, U2AF1, UAP1, UBAP1, UBASH3B, UBE2O, UBE3B, UBL3, UBLCP1, UBN1, UBOX5, UBXN10, UFL1, ULK4, UMPS, UNCX, UNK, UNKL, UPF3B, UPK2, URB2, URGCP, USP12, USP14, USP2, USP27X, USP30, USP36, USP38, USP40, USP44, USP45, USP51, USP53, USP9X, UTP15, UTP25, UTS2, VANGL1, VASP, VDR, VGF, VIPAS39, VN1R1, VPS18, VPS37B, VSIG10, VSTM2B, WBP1L, WDHD1, WDR25, WDR26, WDR44, WDR45B, WDR53, WDR5B, WDR81, WDR89, WDR91, WDSUB1, WHRN, WIPF1, WNT11, XIRP1, XKR6, XKR7, XPC, XYLT1, YIPF4, YOD1, YPEL2, YPEL4, YPEL5, YY1, ZBED11, ZBED3, ZBED8, ZBED8L, ZBTB14, ZBTB16, ZBTB18, ZBTB21, ZBTB24, ZBTB3, ZBTB35, ZBTB38, ZBTB39, ZBTB45, ZBTB48, ZBTB6, ZBTB7B, ZBTB8A, ZC2HC1C, ZC3H10, ZC3H12A, ZC3H12C, ZC3H4, ZC3H6, ZC3H7A, ZC3H8, ZC3HAV1, ZC3HC1, ZCCHC7, ZCCHC9, ZDBF2, ZEB2, ZFAND5, ZFC3H1, ZFP14, ZFP3, ZFP36, ZFP37, ZFP62, ZHX2, ZIK1, ZKSCAN1, ZKSCAN2, ZKSCAN3, ZKSCAN4, ZKSCAN7, ZMAT1, ZMYM1, ZMYND8, ZNF10, ZNF100, ZNF114, ZNF121, ZNF133, ZNF135, ZNF141, ZNF143, ZNF154, ZNF155, ZNF16, ZNF160, ZNF165, ZNF169, ZNF18, ZNF181, ZNF182, ZNF184, ZNF19, ZNF197, ZNF2, ZNF200, ZNF212, ZNF214, ZNF215, ZNF223, ZNF225, ZNF230, ZNF233, ZNF239, ZNF256, ZNF26, ZNF273, ZNF280D, ZNF282, ZNF285, ZNF287, ZNF302, ZNF311, ZNF319, ZNF329, ZNF331, ZNF334, ZNF335, ZNF34, ZNF341, ZNF35, ZNF354C, ZNF385A, ZNF396, ZNF397, ZNF41, ZNF419, ZNF425, ZNF429, ZNF43, ZNF433, ZNF436, ZNF438, ZNF449, ZNF462, ZNF485, ZNF486, ZNF501, ZNF502, ZNF507, ZNF510, ZNF516, ZNF518A, ZNF519, ZNF524, ZNF525, ZNF552, ZNF554, ZNF555, ZNF557, ZNF558, ZNF565, ZNF57, ZNF571, ZNF572, ZNF585A, ZNF585B, ZNF594, ZNF596, ZNF597, ZNF606, ZNF607, ZNF610, ZNF616, ZNF618, ZNF623, ZNF624, ZNF627, ZNF630, ZNF658, ZNF671, ZNF677, ZNF681, ZNF682, ZNF687, ZNF689, ZNF691, ZNF7, ZNF700, ZNF701, ZNF737, ZNF740, ZNF747, ZNF749, ZNF75A, ZNF763, ZNF766, ZNF770, ZNF775, ZNF777, ZNF783, ZNF784, ZNF805, ZNF81, ZNF813, ZNF827, ZNF830, ZNF837, ZNF839, ZNF843, ZNF845, ZNF862, ZNF879, ZNF891, ZNF91, ZNRF3, ZSCAN16, ZSCAN2, ZSCAN20, ZSCAN21, ZSCAN23, ZSCAN25, ZSCAN31, ZSWIM1, ZSWIM3, ZSWIM5, ZSWIM6, ZUP1
Column: NIHMS1812254-supplement-2.xlsx-Glu_4hr-Activity_regulated_genes_in_Glu_neurons_4_hours_after_depolarization
Caption: (Glu = 980; GABA = 1,079) with reduced expression level after stimulation (Figure S2; **Table S1**)

Genes (1653): AASDH, ABCA10, ABCB1, ABHD13, ABTB2, ACAA2, ACAN, ACOT4, ACSL5, ACTMAP, ACTN1, ACTN2, ACTR8, ACVR1, ACVR1C, ADAM21, ADAM9, ADAMTS2, ADAT1, ADAT3, ADCYAP1, ADGRF4, ADGRF5, ADGRG3, ADIPOR2, ADRA1B, ADRA2A, AEN, AFAP1L2, AFG1L, AFG2A, AGAP3, AGAP5, AGO2, AGPAT4, AGTRAP, AHI1, AHR, AK4, AKAP10, AKAP14, AKAP8L, AKIP1, AKIRIN1, ALG10, ALG10B, ALG13, ALG6, ALKBH5, ALOX5, ALOXE3, ALPK1, AMACR, AMD1, AMIGO1, AMMECR1, ANGPT2, ANGPT4, ANKRA2, ANKRD26, ANKRD34C, ANKRD9, AP3M2, AP4B1, APEX2, APH1B, APLN, APOLD1, APTX, ARAP2, ARAP3, AREG, ARFGEF3, ARHGAP10, ARHGAP29, ARHGAP42, ARHGEF35, ARHGEF37, ARID5A, ARIH1, ARL14EP, ARL5B, ARMC1, ARMCX3, ARPP21, ARRDC2, ARRDC3, ARRDC4, ARSD, ARSK, ARV1, ASB13, ASCL2, ATF3, ATF4, ATF7IP, ATG101, ATG16L1, ATG4C, ATOSB, ATP11B, ATP13A3, ATP1B1, ATP1B3, ATP23, ATP2B1, ATR, ATRIP, ATXN1L, ATXN7L1, AUNIP, AURKA, AVPI1, B3GALNT2, B3GALT4, B3GALT5, B3GNT2, BACH2, BAHCC1, BAIAP2, BAK1, BAZ1A, BBC3, BBS10, BCAS2, BCDIN3D, BCL11B, BCL2L2-PABPN1, BDNF, BET1, BHLHE40, BHLHE41, BICDL1, BICRAL, BLOC1S5, BMAL1, BMF, BMP2K, BMP3, BOLA1, BORA, BPIFC, BRD3, BRD8, BRINP2, BTAF1, BTBD3, BTG3, C11orf96, C14orf93, C17orf58, C18orf54, C19orf44, C1orf115, C1orf56, C1orf74, C22orf42, C2CD4A, C2CD4B, C2orf81, C3orf52, C3orf70, C3orf80, C4orf33, C6orf89, C7orf25, CA13, CACHD1, CACNB1, CACNB2, CALCA, CALCRL, CALHM1, CALU, CAMK1G, CAND2, CASP8AP2, CAST, CAVIN1, CBARP, CBFB, CBR4, CBY1, CCDC127, CCDC163, CCDC184, CCDC28A, CCDC39, CCDC51, CCDC61, CCDC71, CCDC71L, CCDC77, CCDC8, CCN6, CCND2, CCNE1, CCNH, CCNL1, CCSAP, CD160, CD2AP, CD55, CD83, CDC14B, CDC7, CDH1, CDH24, CDK20, CDK6, CDKN1A, CDKN2C, CDPF1, CDR2L, CDV3, CEBPB, CEBPD, CEMIP2, CENPE, CENPI, CENPN, CENPS, CENPVL3, CEP126, CEP162, CEP170B, CEP19, CEP295, CEP57L1, CEP68, CEP83, CEP85, CEP85L, CETN3, CFAP418, CGA, CHAT, CHCHD4, CHKA, CHML, CHRM5, CHRNB3, CHST8, CHTF8, CIAPIN1, CIART, CILP, CIP2A, CITED1, CITED2, CLBA1, CLDN1, CLDN6, CLDND1, CLIC1, CLN8, CLVS1, CMC2, CMTM1, CNPY4, COA7, COG2, COG8, COL12A1, COL15A1, COQ9, CORO1C, CPEB2, CPLANE2, CPLX1, CPPED1, CPSF2, CPSF3, CPT2, CRABP2, CREB3L2, CREB3L4, CREBRF, CREM, CRISPLD1, CRY1, CRYBG1, CRYBG3, CRYL1, CSGALNACT2, CSKMT, CSRNP1, CSRNP3, CTDSP1, CTNNA3, CTNNAL1, CTTNBP2, CXCL12, CYCS, CYFIP1, CYP20A1, CYP2R1, CYP51A1, CYREN, CYSTM1, DBF4, DBP, DBT, DCLRE1A, DCP1B, DCPS, DCUN1D3, DDX20, DDX28, DDX3Y, DEMA1, DENND4A, DET1, DGAT2, DGKK, DHCR24, DHCR7, DHFR2, DHRS7B, DHTKD1, DHX35, DIO3, DLK1, DNAAF19, DNAH12, DNAJB7, DNAJC16, DNAJC17, DNAJC28, DNAL4, DNMT3B, DNTTIP2, DOK5, DOLK, DPF3, DPH5, DPY19L4, DRD1, DRD5, DSC2, DSE, DSG2, DSN1, DTWD1, DUS2, DUSP14, DUSP19, DUSP3, DUSP4, DUSP5, DYRK3, DZANK1, EBAG9, EDEM3, EDNRA, EEF1AKMT1, EEF2KMT, EEIG1, EFCAB7, EFHD2, EFR3A, EGFL8, EGLN3, EGR2, EGR3, EGR4, EHD4, EHHADH, EID2B, EIF1, EIF2AK3, EIF4A3, EIF5, ELAC1, ELF1, ELK4, ELL2, ELOVL5, ELOVL6, ELOVL7, EMD, EMILIN1, EMILIN2, ENPP5, EOLA1, EOLA2, EPHA2, EPHA4, EPX, ERBB2, ERBB3, ERF, ERI2, ERICH5, ERLIN2, ERMAP, ERO1B, ERRFI1, ESRRB, ESYT2, ETAA1, ETF1, ETFBKMT, ETS2, ETV3, ETV4, ETV5, EVA1A, EVA1C, EXOC1, EYA1, EZH2, EZR, F2R, F2RL1, FAAP24, FAM114A2, FAM117B, FAM120B, FAM151B, FAM161B, FAM167A, FAM171B, FAM174B, FAM181B, FAM187A, FAM222A, FAM50B, FAM78A, FAM81A, FAM86B2, FAM90A26, FANCE, FANCM, FASTKD5, FAT1, FAT4, FBXL4, FBXO33, FBXO38, FCRLB, FDXACB1, FECH, FEM1C, FGD3, FGF5, FGFR1, FGFRL1, FHIP1A, FIGNL1, FITM2, FKBP14, FKTN, FLCN, FLNA, FLT3, FNDC3A, FOS, FOSB, FOSL1, FOXD4L4, FOXD4L5, FOXK1, FPGT, FRAT1, FRAT2, FSAF1, FST, FUT2, FZD5, GABARAPL1, GABRQ, GAD1, GAD2, GADD45A, GADD45B, GADD45G, GAL3ST1, GALNT7, GALR1, GAS1, GAS2L3, GATA2, GCC1, GCH1, GCNT4, GCSAM, GDAP2, GDF10, GEM, GEMIN5, GFPT2, GIN1, GINS1, GJC1, GJC2, GJD2, GJD3, GLA, GLCE, GLE1, GLMP, GLS, GLT8D1, GLUL, GLYATL1, GMNN, GMPR, GNG5, GNL1, GOLGA1, GOLGA5, GOLPH3L, GPAM, GPAT3, GPR101, GPR137B, GPR149, GPR158, GPR3, GPR45, GPR50, GPR63, GPR68, GPR75, GPR83, GPRC5A, GPRC5B, GPSM2, GPX7, GRM2, GSKIP, GTF2A1, GTF2E1, GTF2H2C_2, GTF2H3, GTF3C3, GTPBP10, GUK1, GVQW3, H2AX, H2BC26, H2BC5, H4C14, H4C15, H4C9, H6PD, HACD4, HAP1, HAPSTR1, HARBI1, HAUS1, HBEGF, HDAC5, HDDC3, HDIP1, HECA, HELZ2, HEMK2, HES1, HES4, HES7, HEXIM1, HEXIM2, HEY2, HHIP, HIC1, HIVEP2, HLA-E, HMCES, HMG20A, HMGA1, HMGCR, HMGCS1, HOMER1, HOMEZ, HPGD, HRH1, HS3ST2, HS3ST3A1, HSD17B1, HSD17B12, HSD3B7, HSPA1L, HSPB3, HSPBAP1, HTR5A, HTR6, HTR7, HUNK, HUS1B, HYAL2, HYCC1, ICE2, ICOSLG, IDI1, IER2, IER3, IFITM10, IFRD1, IFT38, IFT56, IFT70A, IGDCC3, IGFALS, IGFBP4, IGFN1, IGSF22, IGSF6, IGSF9B, IL10RA, IL6R, ILRUN, IMPACT, IMPG2, INAFM2, ING2, INHBA, INIP, INKA1, INKA2, INPP1, INSIG1, INSM2, INTS14, INTS2, INTS5, INTS9, IPMK, IQCN, IRAK3, IRF1, IRF5, IRF6, IRS2, IRS4, IRX4, ISCA1, ISCA2, ISG15, ISG20L2, ITGA6, ITGAV, ITGB8, ITPRID2, JAG1, JARID2, JMJD6, JMY, JOSD1, JUN, JUNB, JUND, KAT14, KBTBD4, KBTBD7, KCNA1, KCNA4, KCNF1, KCNJ2, KCNJ8, KCNK1, KCNK12, KCNK2, KCNK9, KCNMA1, KCNQ3, KCNV1, KCTD1, KCTD11, KCTD14, KCTD18, KDM4D, KIAA0825, KICS2, KIF11, KIF20B, KIFC1, KL, KLF10, KLF11, KLF13, KLF4, KLF5, KLF6, KLHDC1, KLHL12, KLHL21, KLHL25, KLHL27, KLHL32, KLHL4, KLHL41, KLLN, KMO, KMT5C, KNOP1, KPNA2, KRABD2, KRABD5, KRCC1, KRI1, KRT8, KRTAP5-1, KY, LACTB2, LAMA4, LARP1B, LARP6, LASP1NB, LATS2, LDHA, LDLR, LENG8, LENG9, LETM2, LGI1, LGR5, LHX4, LIAT1, LIMD1, LIPA, LIPE, LIPG, LIPT2, LMAN2L, LMLN, LMNA, LMNB1, LNP1, LNPEP, LONRF1, LONRF3, LOX, LPAR4, LPIN1, LPXN, LRRC17, LRRC27, LRRC4, LRRC70, LRRC8A, LRRC8B, LRRC8C, LRRC8D, LRRCC1, LRRN2, LURAP1, LY6G6C, LYSMD1, MAFB, MAFF, MAFG, MAGEL2, MAMLD1, MAN1A1, MANEA, MANSC1, MAP10, MAP1S, MAP2K1, MAP3K13, MAP3K2, MAP3K21, MAP3K6, MAP3K8, MAP3K9, MAPK4, MAPKAPK2, MAPKAPK3, MARVELD2, MAVS, MBLAC2, MBNL2, MBTD1, MC4R, MCHR1, MCM3, MCM5, MCM6, MCUB, MDFIC, MDN1, ME1, MED18, MEF2D, MEPCE, MESD, MEST, MET, METAP1D, METRNL, METTL13, METTL18, METTL23, METTL9, MFAP3L, MFGE8, MFHAS1, MFSD2A, MGAT1, MGME1, MID1, MIDEAS, MIDN, MIF4GD, MIS18BP1, MKKS, MKNK2, MKRN2OS, MKRN3, MKS1, MLF1, MLH3, MMAA, MMACHC, MMP1, MMP10, MMP11, MN1, MOCS1, MOCS3, MPHOSPH6, MPP7, MPST, MRM1, MRPL10, MRPL45, MRPS18B, MRPS27, MRPS31, MRRF, MSANTD1, MSMO1, MSRB1, MTAP, MTHFSD, MTR, MTRES1, MVD, MXRA5, MYADM, MYC, MYCBP, MYCL, MYLIP, MYO1E, MYPN, NAA80, NAB1, NAB2, NABP1, NADK2, NAF1, NAGLU, NAGPA, NAIF1, NAMPT, NAPEPLD, NATD1, NBN, NBR1, NCAPD2, NCS1, NDEL1, NDFIP2, NDST3, NECTIN2, NEDD9, NEMP1, NEU1, NEURL2, NFATC1, NFIL3, NFKB2, NFKBID, NFKBIZ, NGEF, NGF, NGFR, NHLRC1, NHLRC3, NHS, NIF3L1, NIPAL1, NKD2, NKX6-1, NLGN3, NLRX1, NME6, NOCT, NOL8, NOLC1, NPAS4, NPC1, NPIPB3, NPIPB4, NPIPB5, NPTX1, NPTX2, NR0B1, NR1I3, NR2C2AP, NR3C1, NR4A1, NR4A2, NR4A3, NRIP1, NSDHL, NUDCD2, NUDT12, NUDT18, NUDT6, NUDT7, NUP37, NWD2, NXPH3, OCM, ODAD3, OGT, OLFM4, OLIG1, OMA1, OPA3, OR2H2, OR2L13, OR2T12, OR2W3, OR4D1, ORAI1, ORC5, OSGEPL1, OTUB2, OTUD4, OTUD7B, OXLD1, OXSM, PABPC5, PAFAH2, PAK6, PALB2, PAM, PAQR3, PAQR7, PAQR8, PARD6A, PARG, PARN, PARS2, PATZ1, PAX1, PCDH18, PCDH20, PCDHA1, PCDHGA2, PCGF5, PCK2, PCNA, PCSK1, PCYOX1L, PDCD4, PDE10A, PDE7B, PDGFB, PDK4, PDP1, PEDS1, PELO, PER1, PER2, PEX1, PGBD2, PGBD4, PHF13, PHF19, PHLPP1, PIGM, PIGV, PIGW, PIH1D2, PIK3IP1, PIK3R1, PIM2, PIM3, PIMREG, PIRT, PLD1, PLEKHH2, PLEKHH3, PLEKHM3, PLIN3, PLK3, PLPP4, PLPP6, PMAIP1, PMEPA1, PMFBP1, PNMA8B, PNOC, PNP, PNPLA5, PNPLA8, POC5, POFUT1, POFUT2, POFUT4, POLR1F, POPDC2, POPDC3, POT1, PPARA, PPARG, PPARGC1A, PPP1R10, PPP1R15A, PPP1R15B, PPP1R3C, PPP2R1B, PPP2R2D, PPP2R5A, PPTC7, PRDM11, PRDM8, PRIM1, PRIMPOL, PRKCI, PRMT3, PRMT6, PRMT9, PROKR2, PRPH2, PRR14L, PRR15L, PRR3, PRR5-ARHGAP8, PRRG4, PRSS16, PRSS23, PRUNE1, PRXL2C, PSMD5, PSME4, PTCD2, PTCHD1, PTCHD4, PTDSS1, PTGER2, PTGER4, PTGFR, PTGS2, PTP4A1, PTPN13, PTPRH, PTPRR, PTTG1, PTTG1IP, PUDP, PUS10, PWWP2B, PXDC1, PXMP4, PYCR2, PYM1, R3HCC1L, RAB11FIP5, RAB19, RAB20, RAB31, RAB32, RAC2, RAD17, RAD50, RAD51D, RALGAPA1, RARA, RASGEF1A, RASGEF1B, RASGRF1, RASGRP3, RASL11B, RASSF8, RBKS, RBM14, RBM43, RCL1, RCOR1, RECQL, RECQL5, REL, RELB, RELL1, RELT, REM2, RETREG3, RFT1, RFWD3, RGCC, RGPD1, RGPD2, RGPD8, RGS2, RGS4, RGS7BP, RGS9BP, RHBDL3, RHEB, RHNO1, RHOF, RHOQ, RIMBP3, RIMOC1, RIOX2, RIPOR2, RIPPLY3, RMI1, RMND1, RNASEL, RNF122, RNF128, RNF13, RNF135, RNF144B, RNF146, RNF168, RNF170, RNF183, RNF214, RNF217, RNF34, RNF6, RP2, RPA1, RPA2, RPAP3, RPP25, RPP25L, RPRML, RPS6KA6, RRAD, RRAGC, RRAGD, RSAD2, RTL1, RTN4RL1, RTN4RL2, RTP1, RUBCNL, RUNX1, RWDD2A, RWDD2B, RWDD3, RXYLT1, RYBP, S100PBP, SACK1G, SAMD4A, SAMD4B, SAMD9, SAXO6, SAYSD1, SCG2, SCLT1, SCML1, SCML4, SCN1B, SCN2B, SCO1, SCYL3, SDCBP, SDF2L1, SEC24D, SELENOK, SENP7, SENP8, SEPSECS, SERPINB2, SERPINB8, SERPINB9, SERTAD1, SERTAD2, SERTAD3, SERTM1, SERTM2, SESN3, SETDB2, SFRP5, SFXN2, SGF29, SGK1, SGMS2, SGO2, SGPP2, SGSH, SH2D5, SH3RF3, SHC4, SHROOM2, SIAH2, SIK1, SIK3, SIPA1L2, SIRAL1, SIX4, SKIL, SLC10A5, SLC16A1, SLC16A13, SLC16A3, SLC16A6, SLC18A3, SLC1A3, SLC20A2, SLC22A7, SLC25A20, SLC25A25, SLC25A3, SLC25A44, SLC25A51, SLC26A2, SLC27A3, SLC29A3, SLC2A14, SLC2A3, SLC2A8, SLC30A6, SLC31A1, SLC35A5, SLC35B3, SLC35B4, SLC36A4, SLC37A2, SLC38A2, SLC38A9, SLC3A2, SLC40A1, SLC41A1, SLC43A2, SLC46A3, SLC5A7, SLC66A3, SLC6A1, SLC6A17, SLC6A6, SLC6A8, SLC7A1, SLC7A2, SLC7A5, SLC8A3, SLC9A8, SLCO4A1, SLCO4C1, SLCO5A1, SLFN5, SLX4, SLX4IP, SMAD3, SMARCAL1, SMC5, SMIM10, SMIM20, SMKR1, SMUG1, SMYD4, SNCAIP, SNORC, SNX25, SNX33, SNX9, SOCS4, SOWAHB, SPACA6, SPACDR, SPAG4, SPATA25, SPATA2L, SPATA7, SPEF2, SPG11, SPHK1, SPMIP4, SPRED1, SPRED2, SPRED3, SPRY2, SPRY4, SPRYD7, SPSB1, SPSB2, SPSB4, SPTLC2, SPTY2D1, SQLE, SQSTM1, SRBD1, SRPX, SRRT, SSTR2, SSX2IP, ST14, ST3GAL5, ST6GAL1, ST7, ST8SIA5, STAC2, STARD13, STARD4, STARD5, STAT3, STC1, STK10, STK17B, STK35, STK40, STOM, STPG1, STX4, STYX, SUMF1, SUMO4, SUOX, SUPT20H, SUV39H1, SV2C, SYAP1, SYNPO, SYT10, SYT4, TAB1, TAC1, TACR3, TADA2A, TAF12, TAF4B, TARS2, TAS2R5, TASOR, TBL2, TBX19, TCEAL9, TCEANC, TCF7, TCP10L, TCP11L2, TEAD4, TENT4A, TENT5A, TES, TET3, TFAP4, TFB1M, TFPI2, TGDS, TGIF1, TGIF2, THAP10, THAP2, THAP5, THAP8, THAP9, THBS1, THBS4, THG1L, THNSL1, THUMPD3, TIGAR, TIGD2, TIMMDC1, TIMP1, TIPARP, TJP2, TLCD4-RWDD3, TLE3, TLE4, TLR10, TMCC2, TMCO6, TMED8, TMEM100, TMEM101, TMEM116, TMEM120B, TMEM125, TMEM128, TMEM140, TMEM169, TMEM17, TMEM177, TMEM182, TMEM185B, TMEM186, TMEM187, TMEM192, TMEM198, TMEM200A, TMEM216, TMEM220, TMEM243, TMEM260, TMEM272, TMEM39A, TMEM41B, TMEM42, TMEM45A, TMEM47, TMEM69, TMEM79, TMEM86A, TMF1, TMUB1, TNC, TNFAIP3, TNFRSF11A, TNFRSF12A, TNFRSF21, TNFRSF9, TNS3, TOB2, TOE1, TOR1AIP1, TP53, TP53AIP1, TP53INP2, TPBG, TPH1, TPST1, TPX2, TRAF4, TRAFD1, TRAM1L1, TRAPPC11, TRAPPC13, TRIB1, TRIL, TRIM13, TRIM27, TRIM35, TRIM45, TRIM65, TRIM68, TRIP11, TRIQK, TRMT13, TRMT1L, TRMT5, TRPC4, TRPC6, TSEN2, TSLIG2, TSPYL2, TSSK4, TST, TSTD2, TTC23, TTC34, TTC36, TTC4, TTC8, TTF2, TTI1, TUBA4A, TUBE1, TULP3, TUNAR, TUT1, TXNIP, TYRO3, UAP1, UAP1L1, UBASH3B, UBE2O, UBE2QL1, UBL3, UBLCP1, UBN1, UBOX5, UBTF, UBXN10, UFL1, UNC5C, UNC93B1, UNCX, USH1G, USO1, USP2, USP21, USP36, USP38, USP40, USP43, USP45, USP46, USP51, USP53, UTP25, VANGL1, VASP, VAV2, VEGFC, VGF, VGLL3, VIPAS39, VIPR1, VPS18, VPS37B, VSTM2B, VWC2L, WBP1L, WDR45B, WDR53, WDR5B, WDR72, WDR75, WDR81, WDR89, WEE1, WIPF1, WNT11, WNT3, WNT7A, XIRP1, XK, XKR6, XPC, YBX3, YY1, ZAP70, ZBED8, ZBTB14, ZBTB22, ZBTB24, ZBTB25, ZBTB3, ZBTB37, ZBTB41, ZBTB48, ZC2HC1C, ZC3H10, ZC3H12C, ZC3H4, ZC3H6, ZC3H8, ZCCHC12, ZCCHC2, ZCCHC7, ZDBF2, ZFC3H1, ZFP2, ZFP3, ZFP36, ZFP36L2, ZFP42, ZFP62, ZFPM1, ZHX2, ZKSCAN1, ZKSCAN3, ZKSCAN7, ZMYM1, ZMYM5, ZMYND8, ZNF133, ZNF135, ZNF143, ZNF16, ZNF165, ZNF18, ZNF182, ZNF184, ZNF19, ZNF214, ZNF215, ZNF233, ZNF239, ZNF253, ZNF280D, ZNF284, ZNF285, ZNF30, ZNF311, ZNF324B, ZNF331, ZNF334, ZNF362, ZNF385B, ZNF391, ZNF396, ZNF397, ZNF404, ZNF41, ZNF425, ZNF429, ZNF43, ZNF438, ZNF462, ZNF469, ZNF480, ZNF485, ZNF486, ZNF488, ZNF501, ZNF502, ZNF510, ZNF516, ZNF518A, ZNF525, ZNF534, ZNF552, ZNF558, ZNF571, ZNF572, ZNF575, ZNF582, ZNF594, ZNF596, ZNF597, ZNF610, ZNF611, ZNF616, ZNF619, ZNF623, ZNF624, ZNF630, ZNF658, ZNF678, ZNF681, ZNF691, ZNF700, ZNF701, ZNF717, ZNF737, ZNF747, ZNF763, ZNF766, ZNF775, ZNF784, ZNF81, ZNF813, ZNF816, ZNF839, ZNF843, ZNF844, ZNF845, ZNF860, ZNF879, ZNF883, ZNRF3, ZSCAN20, ZSCAN23, ZSCAN31, ZSCAN5A, ZSWIM5, ZSWIM6, ZYX
Column: NIHMS1812254-supplement-2.xlsx-GABA_4hr-Activity_regulated_genes_in_GABA_neurons_45_min_after_depolarization
Caption: (Glu = 980; GABA = 1,079) with reduced expression level after stimulation (Figure S2; **Table S1**)

Paper: PMC9219592 (part 2 of 3)
